Paper: PMC10048534
Source: Rummagene, which extracts columns of genes from supplementary tables. Genes are given as human symbols even where the study used another organism, and not in the table's order.

Column: genes-14-00734.nxml--Marker_Genes
Caption: including CD8+ T cells, M1 macrophages, neutrophils, dendritic cells, T cells, Th1 and Th2 (**Table 3**)  Correlation analysis between FERMT1 and immune cell markers using TIMER and GEPIA2 databasespCD8ACD8BPTGS2CCR7HLA-DPB1CD3DCD3ECD2TBX21STAT4STAT1IL12ASTAT6IL13
Genes (14): CD8A, PTGS2, IL12A, CD3E, STAT1, STAT4, CCR7, HLA-DPB1, STAT6, CD2, TBX21, IL13, CD8B, CD3D
